Paper: PMC6953782
Gene lists read by software from the paper's tables and supplementary files (Rummagene). Names were converted to human gene symbols, whatever the organism studied; row order is not kept.

Column: pone.0223397.s005.xls-Sheet0-2000-2019_QIAGEN_All_rights_reserved
Caption: potential regulators, including cytokines, growth factors, membrane proteins and enzymes (please see S3 and **S4**)  DETC_Upstream_regulators.(XLS)  Click here for additional data file
Genes (311): ABCB4 ABCD1 ABCD2 ABCG1 ACOX1 ACVRL1 ADAMTS13 ADCY3 AGER AGTR1 AHR ALDH1A3 ANXA1 AP3M2 APBB1 APC APH1A APOE AR ARNT ARRB1 ARRB2 ATF4 ATP1A1 BACH2 BAG1 BATF BCL11B BCL6 BMP1 BMPR2 BTK BTNL2 C5 CASP8 CASZ1 CCL1 CCN2 CCND1 CCR2 CD28 CD44 CD69 CDK2AP1 CDK5R1 CDKN2A CEBPA CEBPB CEBPD CHADL CHD7 CHUK CISH CLEC4G CLEC7A CLOCK CNPY2 CPEB1 CREB1 CREBBP CREM CRTAP CTNNA1 CTNNB1 CXCL2 CYLD DAZAP2 DLL4 DUSP1 DUSP5 DVL2 E2F5 E2F6 EBI3 EEF1D EFNB1 EFNB2 EGFR EGR2 EHMT2 EIF2AK3 ENG EOMES EP300 EPAS1 ERBB2 ESR2 ESRRB ETS1 ETV4 FABP5 FFAR4 FGF10 FHL2 FOS FOXC1 FOXC2 FOXF1 FOXM1 FOXO1 FOXP3 FSHB FSTL3 FURIN FZD8 GABPA GCM1 GLI2 GNAI2 GNB1 GNB2 GPS2 HBEGF HDAC4 HIF1A HLX HR ICOS ID2 ID3 IFNB1 IFNG IGSF11 IKBKB IKBKG IL10 IL12B IL13 IL17C IL17RC IL1B IL1RAP IL1RN IL2 IL21 IL22 IL23A IL27RA IL2RG IL4 IL6 IL7 INSIG1 IRF1 ISG15 ITGA2 ITGA3 ITK JAK2 JAK3 JPH4 JUN KCNA3 KDR KIT KITLG KLF2 KLKB1 KMO KRAS KRIT1 KRT17 LAMTOR1 LGMN LIF LIMS1 LIMS2 LIPE LRAT LTB4R LTB4R2 LYN MAP2K4 MAP3K14 MAP3K8 MAPK1 MAZ MBD3 MGAT5 MIF MITF MTOR MXD3 MYC MYLIP MYZAP NAA10 NECTIN3 NFATC2 NFIL3 NKX2-5 NME1 NME2 NOX1 NPC1 NQO2 NT5E OSM P4HB PADI2 PAPPA PARP1 PAX7 PDCD1 PDPK1 PDYN PEX14 PHB2 PICK1 PIK3CG PIK3R1 PLA2G2E PLAU PLCD1 PLK1 PLP1 POU2F2 POU3F4 POU4F2 PPARG PPIF PRDM1 PRKCE PRKCQ PSEN1 PSEN2 PTBP1 PTEN PTK2 PTPA PTPN6 PTPRE PTPRJ PTPRM RAC2 RANBP10 RARA RBPJ RC3H1 RC3H2 RETN RGS10 RPS6KA5 RPS6KB1 RRP1B RTN4R RUNX1 RUNX3 RYR2 S1PR2 SATB1 SCGB1A1 SELPLG SERPIND1 SERPINF1 SIRT1 SLC16A2 SLC33A1 SMAD3 SMTNL1 SOCS1 SOX4 SP1 SPARC SPRED1 STAT3 STAT4 STAT5A STAT6 TAF4 TBX21 TCF12 TERT TET2 TFF1 THEM4 TIA1 TIMP3 TLL1 TLR9 TNF TNFRSF18 TNFRSF1A TNFRSF25 TP53 TRAF2 TRAF3IP2 TRIB2 TSC2 TSPAN33 TTC7A UCHL1 USF1 USP8 VAX2 VDR VEGFA VEGFC WAS WASHC1 WNT1 WNT4 XIAP YWHAE ZBTB16 ZBTB7B ZFAT ZFP36 ZMIZ1 ZRANB1 ZUP1

Column: pone.0223397.s004.xls-Sheet0-2000-2019_QIAGEN_All_rights_reserved
Caption: list of potential regulators, including cytokines, growth factors, membrane proteins and enzymes (please see **S3**)  KC_Upstream_regulators.(XLS)  Click here for additional data file
Genes (530): ABCB4 ABCD1 ABCD2 ABCG1 ACKR2 ACTL6A ADA ADAM10 ADAM17 ADGRF5 ADORA2B ADRB3 AGER AGT AHR AKAP12 AKT2 ALOX15 AMH ANPEP ANXA7 APBB1 APC APH1A APOE AR AREG ARRB1 ARRB2 ATF2 ATF3 ATF4 BACH2 BAP1 BCL10 BGN BIRC3 BLVRA BRCA1 BRD2 BTK BTNL2 C1QA C1QTNF12 C1QTNF6 C3 C5 CAPN1 CARM1 CASP1 CASP8 CAV1 CCDC88B CCL3L3 CCN1 CCND1 CCR1 CCR2 CCR5 CCR6 CD200 CD200R1 CD28 CD300LD CD38 CD40 CD44 CD5L CD70 CD80 CD9 CDC20 CDH1 CEBPB CEBPD CEBPE CELSR3 CHADL CHRNA1 CHRNA7 CHUK CIAPIN1 CISH CKS1B CKS2 CLCN5 CLDN6 CLIP1 CLOCK CMKLR1 CNR2 COCH COMMD1 CSF1 CTBP1 CTBP2 CTSG CTSS CXCL2 CXCL3 CXCR2 CYBA CYP1A1 CYP2E1 DAB2IP DCN DDR1 DDR2 DEK DGKE DKK1 DLL4 DNASE2 DNM1L DNMT3A DOCK2 DOCK8 DOK2 DPP4 DUSP1 DUSP5 E2F1 E2F4 ECI1 EEF1D EGF EGFR EGLN1 EGLN3 EGR1 EGR2 EIF2AK3 EIF4E ELK1 ESR1 ESR2 ESRP2 ETV5 F2RL1 FABP4 FANCC FAP FAS FBLN5 FBN1 FCER1A FCGR2A FCMR FEM1A FGF7 FGFR4 FGR FHL2 FKBP4 FLI1 FLT1 FOS FOXC2 FOXL2 FOXM1 FOXO1 FSHB FZD9 GAPDH GAS2L3 GATA3 GDF11 GDF9 GFI1 GIPR GJA1 GLIS2 GNPAT GNRH1 GON4L GPR84 GPS2 GRB10 GRB14 GRHL2 GRK2 GRN GSTK1 H1-2 H1-3 HAS1 HAS2 HAS3 HDAC1 HDAC3 HDAC4 HEY1 HEYL HGF HIF1A HIPK1 HMG20A HMOX1 HOXC8 HPS1 HRAS HRH2 ID2 ID3 IFIH1 IFNAR1 IFNB1 IFNG IFNGR1 IFNLR1 IGF1 IKBKB IKBKE IKBKG IL10RA IL10RB IL11RA IL12A IL13 IL17A IL17C IL17RC IL18 IL1A IL1B IL1R1 IL1RAPL1 IL2 IL24 IL25 IL27RA IL4 IL5 IL6 IL6R IL7 IL9 ILK INHA IRAK3 IRAK4 IRF3 IRF4 IRF7 IRF8 IRS2 ISG15 ITGA1 ITGA9 ITGAE ITGB1 ITGB7 ITGB8 ITK JUN JUND KCNE3 KIT KLF4 KLF6 KLHL40 KLK6 KMT2A KRAS KREMEN1 KREMEN2 KRT17 LAMA5 LBP LBX1 LCN2 LDLR LECT2 LEO1 LEP LEPR LGALS3 LGALS3BP LGMN LGR4 LIPE LPL LRAT LRP1 LRP5 LTB4R LTBR LYST MAFK MAGED1 MALT1 MAP2K1 MAP3K1 MAP3K14 MAP3K4 MAP3K8 MAPK1 MAPK14 MAPK8 MAPK9 MAS1 MC3R MC4R MDK MED1 MGAT5 MGLL MIF MLX MLXIP MMP13 MMP3 MMP7 MSI2 MTUS1 MYC MYD88 NAA10 NBEAL2 NCF1 NCOA2 NCOA3 NCOR1 NECTIN3 NEO1 NFAT5 NFATC1 NFATC2 NFKB1 NFKB2 NFKBIE NFKBIZ NFYA NLRP3 NLRP6 NOD1 NOS1 NOS3 NOSTRIN NOX4 NPC2 NPR1 NR1H2 NR1H3 NR3C1 NR3C2 NREP NT5E OGA OGG1 OLFM4 OSM P2RY6 PAF1 PCBP1 PDE4A PDE4B PDK1 PDPN PECAM1 PGF PICK1 PIK3CD PIK3R1 PILRA PLA2G2D PLA2G6 PLAGL2 PLAU PLCE1 PNPLA2 POU2F2 POU3F2 POU3F4 PPARG PPARGC1A PPIF PPM1A PPT1 PRDM1 PRF1 PRKAA2 PRKAB2 PRKAR1A PRKCD PRKCQ PRMT2 PRNP PRSS8 PSMB8 PTEN PTGDR PTGER4 PTK2 PTPN6 PTPRE PTX3 PYCARD RAB27A RAC2 RALBP1 RAN RASGRF2 RB1 RBL1 RBL2 RBPJ RCAN1 REL RELA RGMB RHEB RIF1 RIPK1 RIPK2 RIPK3 RNF43 RORA RORC RSPO3 RUNX1 RXRA RXRB RYR2 S100A8 S100B S1PR2 SARM1 SASH1 SATB1 SCARB2 SCIMP SELE SERPINE2 SFRP1 SFRP5 SFTPD SGPP1 SIGIRR SIM2 SIRPA SIRT1 SKI SLC7A11 SMAD4 SMARCB1 SOCS1 SOCS3 SOCS7 SOX2 SOX3 SP3 SPARC SPHK1 SPP1 SPTLC2 ST14 ST8SIA1 STAT1 STAT3 STAT4 STAT5A STAT5B STAT6 STING1 SULT2B1 SYVN1 TAF4 TAF4B TASP1 TCF3 TCF4 TET2 TFAP2C TGFB1 THBS2 THRB TIA1 TICAM1 TIMP3 TIPE2 TLR2 TLR3 TLR4 TLR5 TLR9 TMBIM1 TNC TNF TNFRSF1A TNFRSF1B TNFSF12 TNIP1 TNK1 TOPBP1 TP53 TP53BP2 TP73 TRAF1 TRAF2 TRAF3 TRAF3IP2 TRAF6 TREM1 TREM2 TRIM27 TRIM54 TRPV4 TTC7A TWIST2 TXK TXNIP UNC5B USP8 VAV1 VCP VDR VSIR VSNL1 VTCN1 WASHC1 WNT3A WNT4 XDH XIAP YY1 ZBTB16 ZFP36L1 ZMIZ2 ZNRF3
